Source: Rummagene, which extracts columns of genes from supplementary tables. Genes are given as human symbols even where the study used another organism, and not in the table's order.

Genes (11): ALDH1A2 ALDH3A1 DAPK1 GATA4 GRIA4 IRX4 MGMT OSR2 SMG1 TAP1 WIF1
Column: 13148_2017_Article_424.nxml--Gene
Caption: them have been conducted on study populations consisted of OPSCC and other HNSCC (Table **3**)  Association of aberrant DNA methylation and clinical outcome in OPSCC patientsMGMTALDH3A1TAP1SMG1ALDH1A2GATA4GRIA4IRX4OSR2DAPK1WIF1GALR1/2LINE-1

Paper: PMC5704592
